Paper: PMC11723829
Gene lists read by software from the paper's tables and supplementary files (Rummagene). Names were converted to human gene symbols, whatever the organism studied; row order is not kept.

Column: SMS-35-e70014-s002.xlsx-S16-Unnamed_10
Genes (25): TEX264, ZNF668, RAB25, VRK1, CARM1, KMT5A, ZKSCAN5, NPM3, RBMS1, DNM3, SNRPC, BSN, TESC, IGFBP2, IMPDH2, CDIPT, TEX15, STX19, MMP23B, YWHAB, MUC15, CADM2, CAMK1G, ZBTB46, FUBP1

Column: SMS-35-e70014-s002.xlsx-S16-Unnamed_12
Genes (36): LCN12, ZBTB46, CYB561, DHFR2, THOC5, CTNNA1, MST1, ERCC8, APC, IGFBP2, KCTD13, EMP2, PRRC2C, CADM2, BLTP3A, GRM2, CAMK1G, WRN, ATP5MF, CHST15, VRK1, MST1R, DPYD, MPHOSPH9, IMMP2L, ARMH3, INPP1, FAM76B, GCDH, CALML6, CCDC40, SETD1A, FUBP1, TANK, STK4, ISG20L2

Column: SMS-35-e70014-s002.xlsx-S19-Unnamed_10
Genes (78): SULT1A1, HP1BP3, NPM3, PIP4K2C, GRIA2, ADARB1, VCPKMT, IL21R, CDC73, RNF141, ANO10, KMT5B, MMP23B, MOCS2, RPS26, SNAP91, RASGRF1, YWHAZ, IMPDH2, RPF2, CADM2, LRRC40, MARCHF10, MUC15, CARM1, ZNF668, LY6H, CIPC, ZKSCAN5, RBMS1, ZCCHC2, ZBTB46, NMB, TEX15, SPTBN1, STX19, ALDH3A2, FUBP1, CDIPT, PDXDC1, IPO8, CNNM2, ECM1, IGFBP2, TRANK1, LRRK2, TSKU, VRK1, TOM1L2, VAPB, KMT5A, ABO, DSCAM, AMIGO1, CAMK1G, RMC1, COMTD1, WNT5B, RAB25, TESC, BSN, TEX264, DNM3, CYB5R3, GATAD2B, RNF8, XKR9, DMGDH, DDX42, TNNI3K, CIAO1, MPV17L2, YWHAB, TMEM17, BMP5, LYAR, SNRPC, ZSCAN29

Column: SMS-35-e70014-s002.xlsx-S19-Unnamed_12
Genes (89): WNK1, THOC5, ZBTB46, PRRC2C, NPC1, GCDH, BLTP3A, APC, GRIA2, CTNNA1, PDE4C, EMP2, VAPB, GLRX2, MST1, RNF141, LAT, STK4, IPO8, CYB561, STRIP1, KCTD13, YWHAB, ESR2, LRRFIP2, LY6K, RPRD2, ATXN7L2, ARMH3, DPYD, TMED8, SLC47A2, METTL5, SC5D, MCTP1, VCPKMT, NDUFS4, MAP3K3, GAL, MPHOSPH9, CDC123, RTN4, LACTB2, ALKBH5, CMTR1, CHST15, HS3ST5, CADM2, INPP1, HOMER1, ERCC8, CAMK1G, LCN12, C17orf58, ABO, MST1R, ISG20L2, YWHAZ, VRK1, FAM76B, RPS26, PRSS35, AKAP3, ZBTB49, CDK19, ZNF212, WRN, NBPF3, SETD1A, CALML6, BAMBI, PDXDC1, TANK, POFUT2, VPS4B, TNNI3K, DHFR2, ATP5MF, BORCS7, BRWD1, CREB3L4, FUBP1, IMMP2L, GRM2, EIF5AL1, LARGE1, IGFBP2, CCDC40, APOBEC2
